Gene lists read by software from the paper's tables and supplementary files (Rummagene). Names were converted to human gene symbols, whatever the organism studied; row order is not kept.

Genes (14): ACTB, ANP32B, ARPC3, CENPB, CORT, KANK2, NET1, PPFIA1, RAB13, RHOA, SH3PXD2A, TRAK2, VIM, ZEB1
Column: 1750-2187-8-9-S1.docx-0-mRNA
Caption: by iScript cDNA synthesis kit (Bio-Rad) containing both random hexamer and oligo(dT) primers using **1**  Additional file 1: Table S1List of primers used for PCR and RT-qPCR analysis  Click here for file

Genes (41): ABLIM3, ANP32B, ARHGDIA, BCL2L2, CENPB, CORO1C, CRIP2, CRTAP, DYNC1LI2, GNL1, GXYLT1, IDNK, IGIP, MAFK, MB, MTURN, NET1, PALLD, PELP1, PINK1, PITPNM3, PKP4, PLEC, PLEKHA4, PLEKHB1, PLEKHN1, PPFIA1, PRSS3, RAB13, RNF214, SAMD4A, SAP18, SH3PXD2A, SNX8, SPTBN1, TLCD2, TP53INP2, TRAK2, TRIM41, ZBTB47, ZEB1
Column: 1750-2187-8-9.pdf-10-Name

Genes (42): APOL2, ARRDC2, ASPHD1, ASS1, ATP5F1D, BBLN, CALCOCO2, CNFN, CORO7, DGCR6L, DIAPH1, DYNLL2, EIF3G, FGFR1OP2, FOXO4, GGA2, GPX3, GPX4, LACC1, LHPP, MAP1LC3A, MAP4, MAP4K4, MAPKBP1, MYL9, NBPF14, NFYB, NHERF2, NINJ2, PDLIM2, PGPEP1, PPDPF, RARRES2, RNF20, RPL28, RPL32, RPS15, SH3BGRL3, SHKBP1, ST3GAL3, STXBP2, TSR2
Column: 1750-2187-8-9.pdf-10-Unnamed_0

Genes (11): AGO1, AKAP12, CCDC124, DBN1, DNAJC4, FAM219A, FKBP1A, KANK2, LPAR1, RPS2, THOP1
Column: 1750-2187-8-9.pdf-11-CLIP2

Genes (681): AAAS, AATF, ABHD14B, ABHD4, ABLIM3, ACBD6, ACOT7, ACTB, ACTG1, ACTR1A, ACY1, ADI1, ADISSP, AGAP3, AGBL5, AGO1, AHCY, AHNAK, AKAP12, ALAD, ALDH2, ANAPC15, ANP32B, ANXA6, AP2S1, AP3S1, APOL2, APOO, ARF5, ARFRP1, ARHGAP11A, ARHGDIA, ARL1, ARL2, ARPC1B, ARPC4, ARRB2, ARRDC2, ASPHD1, ASS1, ATF5, ATOX1, ATP5F1D, ATP5MC2, ATP6V0C, ATP6V0E2, AVEN, BABAM1, BABAM2, BACC1, BAX, BAZ1B, BBLN, BCL2L2, BPHL, BRI3, BRK1, C12orf43, C12orf57, C19orf47, C19orf53, C1orf53, CALB2, CALCOCO2, CAMK2N2, CAMTA2, CAPG, CAPNS1, CAVIN1, CCDC124, CCDC69, CCND1, CDA, CDC37, CDK2AP2, CENPB, CENPH, CENPN, CEP120, CEP15, CEP70, CETN2, CFAP410, CFAP68, CFL1, CHAF1A, CHD3, CHMP2A, CIAO2B, CINP, CLIC3, CLIP1, CLIP2, CNFN, CNOT12, COL9A2, COPS6, COQ4, CORO1B, CORO1C, CORO7, COX4I1, COX8A, CPNE1, CPNE2, CRIP2, CRTAP, CRTC3, CRYL1, CSNK2B, CSRP1, CTXN1, CUTA, CUX1, CXXC1, CYSTM1, DBN1, DBNDD2, DBNL, DCTN1, DCTN3, DCXR, DDT, DDX41, DEF8, DESI1, DGCR6L, DHPS, DHRS12, DHX37, DIAPH1, DMAC2, DMAC2L, DNAAF3, DNAJC11, DNAJC4, DPH5, DPP3, DTD1, DYNC1LI2, DYNLL2, DYNLRB1, DYSF, ECH1, ECHS1, EDF1, EEF1A1, EEF1A2, EEF1D, EEF1G, EEF2, EHBP1L1, EHMT2, EIF3G, EIF3I, EIF3K, EIF3L, EIF4EBP1, EIF5A, EIF5B, EMD, EML2, ENSA, EPN1, ERI3, ESF1, ETV4, EVI5L, EXOC3, F12, FAAP20, FAH, FAHD2A, FAM219A, FBL, FBP1, FBXO7, FBXW5, FDXR, FGFR1OP2, FIBP, FKBP1A, FKBP8, FLII, FLNA, FLNB, FLOT1, FLOT2, FMNL1, FNDC4, FOXM1, FOXO4, FTH1, FTL, FYCO1, G6PD, GABARAP, GALK1, GAMT, GAPDH, GCSH, GDI1, GFUS, GGA2, GMPPA, GNB5, GNL1, GOT2, GPATCH4, GPS2, GPSM3, GPX1, GPX3, GPX4, GRAMD1A, GRK4, GSS, GSTK1, GSTM4, GSTP1, GTF3A, GUK1, GXYLT1, GYPC, H2BC12, H2BC5, HABP4, HAGH, HARS1, HAUS4, HCFC1R1, HDGF, HEBP1, HEBP2, HERC6, HIGD2A, HMGA1, HMGN5, HNMT, HPCAL1, HRAS, HSD17B8, HSPB1, HTATSF1, HYI, HYPK, ICA1, IDH3B, IDH3G, IDNK, IDS, IFI27, IFITM3, IGIP, ILK, IMP4, IMPA2, IMPDH2, INF2, INPP5K, INTS1, IPO9, IQGAP3, IQSEC2, ITPK1, JPT1, KANK2, KIF3B, KLC4, KLF16, KPTN, KRT18, KRT7, KRT8, KRT81, KRT86, LACC1, LAGE3, LAMTOR2, LARP6, LAS1L, LDOC1, LGALS1, LHPP, LIMK1, LMNA, LPAR1, LRRC28, LSM4, MACROD1, MAF1, MAFK, MAP1B, MAP1LC3A, MAP2K2, MAP4, MAP4K4, MAPK12, MAPK13, MAPK3, MAPKBP1, MARCHF2, MAZ, MB, MCOLN1, MCUR1, MDH2, MEA1, MED16, MED27, METTL15, METTL26, METTL27, MIEN1, MLST8, MOSPD3, MPND, MPV17, MPV17L2, MRPL2, MRPL23, MRPL28, MRPL48, MRPS15, MSRA, MSTO1, MTR, MTSS2, MTURN, MVB12A, MVD, MYEF2, MYG1, MYL12A, MYL12B, MYL6B, MYL9, MYO18A, MYO1C, MZT2A, NAA10, NAPA, NAPB, NAPRT, NAXE, NBPF14, NCF2, NDUFAF3, NDUFB10, NDUFS7, NDUFS8, NDUFV1, NEGR1, NEIL2, NEK8, NENF, NES, NET1, NFKBIB, NFYB, NHERF2, NHP2, NHS, NINJ2, NIPSNAP1, NME4, NOC2L, NOP53, NPM1, NPM3, NRBP1, NRDC, NSMF, NSRP1, NT5DC2, NUDC, NUDT8, NUTF2, NXN, OAZ1, OCEL1, ORMDL3, OST4, PABPC3, PABPN1, PACSIN3, PAF1, PAFAH1B3, PAK4, PALLD, PALM2AKAP2, PARD6A, PARP6, PCSK1N, PDK3, PDLIM2, PDLIM7, PDSS2, PDZD11, PEA15, PEBP1, PELP1, PEX10, PEX5, PFN1, PGLS, PGPEP1, PHF19, PHLDB2, PHPT1, PHYHD1, PIGQ, PINK1, PITPNM1, PITPNM3, PKIA, PKIG, PKM, PKN1, PKP4, PLD2, PLEC, PLEKHA4, PLEKHB1, PLEKHN1, PLEKHO1, PLSCR3, PMF1, POC1A, POLR2I, POLR2L, POLR3GL, PPDPF, PPFIA1, PPM1G, PPM1M, PPP1CA, PPP1R14B, PPP1R9B, PPP2R5B, PPP2R5D, PRDX2, PRELID1, PRKAR1B, PRKCZ, PRPF6, PRR13, PRSS3, PRXL2B, PSMD2, PSME1, PSME2, PSME3IP1, PTMS, PTOV1, PTPN11, PTRH1, PTRHD1, PYCARD, PYROXD2, RAB11B, RAB13, RAB4B, RABEP2, RACK1, RAI14, RALY, RAN, RANGRF, RARRES2, RBCK1, RBKS, RECQL5, REEP6, REPS2, REXO4, RFNG, RHBDD2, RHOC, RHOD, RNASEH2C, RNASEK, RNF123, RNF14, RNF20, RNF214, RNF5, RNPEP, RPL10A, RPL11, RPL12, RPL13, RPL13A, RPL14, RPL18, RPL19, RPL28, RPL29, RPL3, RPL32, RPL35, RPL36, RPL36A, RPL37, RPL37A, RPL4, RPL7A, RPL8, RPLP0, RPLP1, RPLP2, RPS10, RPS11, RPS12, RPS15, RPS16, RPS19, RPS2, RPS24, RPS3, RPS4X, RPS5, RPS6, RPS6KB2, RPS9, RPSA, RRAS, RTF2, RUBCN, RUFY1, RUSF1, S100A10, S100A11, S100A16, SAMD4A, SAP18, SELENBP1, SELENOM, SERF2, SERGEF, SERINC2, SERPINB6, SETD3, SGSM3, SH3BGRL3, SH3PXD2A, SHARPIN, SHKBP1, SHTN1, SIGIRR, SKA2, SLC25A1, SLC25A23, SLC25A26, SLC25A39, SLC2A4RG, SLC30A5, SLC39A4, SMARCC1, SMG5, SMS, SNF8, SNRNP25, SNX8, SPAG16, SPATC1L, SPRYD4, SPTBN1, SRD5A1, SRM, ST3GAL3, STAP2, STARD10, STK32C, STXBP2, STYXL1, SUB1, SUGP1, SUMO2, SUPT3H, SUPT5H, SYDE1, SYNJ2BP, SZRD1, TAF10, TAF15, TAGLN2, TANGO2, TAX1BP3, TCEA2, TCEAL3, TCEAL4, TCHP, TCTA, TECR, TFF1, TFF3, THOP1, THRA, THTPA, TKT, TLCD2, TLE5, TMEM14C, TMEM219, TMEM222, TMEM54, TMSB10, TNNT1, TOM1, TP53INP2, TPGS2, TPI1, TPM4, TPT1, TRAK2, TRAPPC1, TRAPPC6A, TRIM41, TRPT1, TSC2, TSR2, TSR3, TSTD1, TUBG1, TUBG2, U2AF1L4, UACA, UBA52, UBB, UBE2F, UBE2H, UBE2L6, UBE2M, UBL7, UBXN1, UBXN6, UCP2, UFC1, UNC45A, UQCRC1, UROS, USF2, USP11, UXT, VAMP3, VAMP8, VARS1, VAT1, VEGFB, VOPP1, VPS28, VPS41, VPS4A, VTI1B, WARS1, WBP1, WDR13, WDR54, WDR83OS, WNK1, XRCC1, XTBD1, YARS1, YPEL3, YWHAZ, ZBTB12, ZBTB47, ZCWPW1, ZDHHC1, ZDHHC4, ZEB1, ZNF185, ZNF219, ZNF326, ZNF358, ZNF428, ZNF580, ZNF768, ZNHIT1, ZYX
Column: 1750-2187-8-9-S3.xlsx-Ark1-Localized_RNA_localization_ratio_above_1_6_in_MDA-MB-231_protrusions_compared_with_cell_bodies
Caption: [22]. Recent reports have shown reproducible NGS analysis by DRS using minute RNA quantities [2**3**]  Additional file 3: Table S3Localized RNA (localization ratio above 1.6) in MDA-MB-231 protrusions compared with cell bodies  Click here for file

Paper: PMC3844448
